Source: Rummagene, which extracts columns of genes from supplementary tables. Genes are given as human symbols even where the study used another organism, and not in the table's order.

Genes (17): PCED1B, JUN, GTF2H5, IFNA13, EFEMP1, ABCB1, S100A13, NDUFC2, CD40LG, CD74, LDHB, GPSM3, IRF9, SIT1, NCAM1, IL2RG, CDKN1C
Column: Table_1.xlsx-S2_Gene_sets-Unnamed_46
Caption: m6A-related hypoxia signature could be used to screen immunotherapy-sensitive patients. Details are provided in **Supplementary Table S1**  Click here for additional data file

Genes (17): CDKN2A, HYAL2, ADRB2, ISG15, H2AX, CTHRC1, IFNA14, ASPM, CD46, IL3RA, OAS1, SLC35B3, NDUFC2-KCTD14, TMIGD3, CYTH4, LDHC, TTC39C
Column: Table_1.xlsx-S2_Gene_sets-Unnamed_47
Caption: m6A-related hypoxia signature could be used to screen immunotherapy-sensitive patients. Details are provided in **Supplementary Table S1**  Click here for additional data file

Genes (16): SIGLEC10, PANK1, IFNA16, CDKN2B, HLTF, FCER1G, OAS2, CD69, IL4R, CD55, SDHA, GTSF1, IFITM3, SH3BP4, IDO1, ISG20
Column: Table_1.xlsx-S2_Gene_sets-Unnamed_48
Caption: m6A-related hypoxia signature could be used to screen immunotherapy-sensitive patients. Details are provided in **Supplementary Table S1**  Click here for additional data file

Genes (17): FBLN1, SDHB, IL12B, YAP1, HUS1, IL6, CD6, RRS1, LAMP3, CDKN2C, IFNA17, SKAP1, PCK1, DUSP4, RNF166, IL7R, OAS3
Column: Table_1.xlsx-S2_Gene_sets-Unnamed_49
Caption: m6A-related hypoxia signature could be used to screen immunotherapy-sensitive patients. Details are provided in **Supplementary Table S1**  Click here for additional data file

Genes (17): IL6ST, SDHC, LAP3, RTP4, CNN3, CLEC7A, RNASE1, CDKN2D, IFNA2, CD7, THUMPD2, LIG1, OASL, PCK2, TNN, IL15, CXCL1
Column: Table_1.xlsx-S2_Gene_sets-Unnamed_50
Caption: m6A-related hypoxia signature could be used to screen immunotherapy-sensitive patients. Details are provided in **Supplementary Table S1**  Click here for additional data file

Genes (11): LIG3, SDHD, TIGIT, IFNA21, PDHA1, IL17A, CHEK1, LGALS3BP, IL7, CD74, PIAS1
Column: Table_1.xlsx-S2_Gene_sets-Unnamed_51
Caption: m6A-related hypoxia signature could be used to screen immunotherapy-sensitive patients. Details are provided in **Supplementary Table S1**  Click here for additional data file

Genes (11): IL17B, IL9R, PML, LIG4, CD79A, IFNA4, ZEB2, PDHA2, CHEK2, UQCRFS1, LPAR6
Column: Table_1.xlsx-S2_Gene_sets-Unnamed_52
Caption: m6A-related hypoxia signature could be used to screen immunotherapy-sensitive patients. Details are provided in **Supplementary Table S1**  Click here for additional data file

Genes (11): INHBE, LY6E, MT-CYB, ENC1, CD79B, PDHB, IL17F, PRKCD, MBD4, IFNA5, CREBBP
Column: Table_1.xlsx-S2_Gene_sets-Unnamed_53
Caption: m6A-related hypoxia signature could be used to screen immunotherapy-sensitive patients. Details are provided in **Supplementary Table S1**  Click here for additional data file

Genes (11): MOV10, PTAFR, IFNA6, CD84, IRF1, CYC1, MDC1, PFKFB1, IL17RA, CUL1, RETREG1
Column: Table_1.xlsx-S2_Gene_sets-Unnamed_54
Caption: m6A-related hypoxia signature could be used to screen immunotherapy-sensitive patients. Details are provided in **Supplementary Table S1**  Click here for additional data file

Genes (11): PFKFB2, UQCRC1, DBF4, MGMT, IRF9, IFNA7, MX1, FBXO30, PTPN1, CD86, IL17RB
Column: Table_1.xlsx-S2_Gene_sets-Unnamed_55
Caption: m6A-related hypoxia signature could be used to screen immunotherapy-sensitive patients. Details are provided in **Supplementary Table S1**  Click here for additional data file

Genes (11): E2F1, FCGR2C, PTPN2, NCOA7, CD8A, PFKFB3, IL17RC, UQCRC2, ITGA4, IFNA8, MLH1
Column: Table_1.xlsx-S2_Gene_sets-Unnamed_56
Caption: m6A-related hypoxia signature could be used to screen immunotherapy-sensitive patients. Details are provided in **Supplementary Table S1**  Click here for additional data file

Genes (11): NMI, STAC, CD8B, IL18, KIR2DL1, ITGB3, PTPN6, PFKFB4, E2F2, MLH3, UQCRH
Column: Table_1.xlsx-S2_Gene_sets-Unnamed_57
Caption: m6A-related hypoxia signature could be used to screen immunotherapy-sensitive patients. Details are provided in **Supplementary Table S1**  Click here for additional data file

Genes (11): IL1B, E2F3, NUB1, CD8B2, SOCS1, JUN, UQCRHL, MMS19, PFKL, KIR2DL2, LTC4S
Column: Table_1.xlsx-S2_Gene_sets-Unnamed_58
Caption: m6A-related hypoxia signature could be used to screen immunotherapy-sensitive patients. Details are provided in **Supplementary Table S1**  Click here for additional data file

Genes (11): IL33R, CFI, UQCRB, SOCS3, LEPR, MNAT1, MAN1B1, E2F4, OAS1, PFKM, KIR2DL3
Column: Table_1.xlsx-S2_Gene_sets-Unnamed_59
Caption: m6A-related hypoxia signature could be used to screen immunotherapy-sensitive patients. Details are provided in **Supplementary Table S1**  Click here for additional data file

Genes (11): OASL, PFKP, KIR2DL4, SP100, E2F5, LTB, MDH1, MPG, CLEC10A, IL2, UQCRQ
Column: Table_1.xlsx-S2_Gene_sets-Unnamed_60
Caption: m6A-related hypoxia signature could be used to screen immunotherapy-sensitive patients. Details are provided in **Supplementary Table S1**  Click here for additional data file

Genes (11): KIR2DL5A, OGFR, UQCR10, MSH2, MMD, STAT1, LTBR, EP300, CLEC4A, IL21, PGAM1
Column: Table_1.xlsx-S2_Gene_sets-Unnamed_61
Caption: m6A-related hypoxia signature could be used to screen immunotherapy-sensitive patients. Details are provided in **Supplementary Table S1**  Click here for additional data file

Genes (11): ESPL1, KIR2DS1, UQCR11, PGAM2, MSH3, CLEC4C, RGS16, SUMO1, IL23A, PARP12, MAP3K8
Column: Table_1.xlsx-S2_Gene_sets-Unnamed_62
Caption: m6A-related hypoxia signature could be used to screen immunotherapy-sensitive patients. Details are provided in **Supplementary Table S1**  Click here for additional data file

Genes (11): VCAM1, PGAM4, MSH4, PARP14, COX10, IL12A, CLEC4D, FZR1, KIR2DS3, MYD88, IL33
Column: Table_1.xlsx-S2_Gene_sets-Unnamed_63
Caption: m6A-related hypoxia signature could be used to screen immunotherapy-sensitive patients. Details are provided in **Supplementary Table S1**  Click here for additional data file

Genes (10): KIR2DS4, GADD45A, PGK1, MT-CO3, IL6, PARP9, OSMR, P2RX5, CLEC4M, MSH5
Column: Table_1.xlsx-S2_Gene_sets-Unnamed_64
Caption: m6A-related hypoxia signature could be used to screen immunotherapy-sensitive patients. Details are provided in **Supplementary Table S1**  Click here for additional data file

Genes (9): CLEC6A, PLSCR1, MT-CO1, PDGFC, IL6ST, PGK2, GADD45B, MSH6, KIR2DS5
Column: Table_1.xlsx-S2_Gene_sets-Unnamed_65
Caption: m6A-related hypoxia signature could be used to screen immunotherapy-sensitive patients. Details are provided in **Supplementary Table S1**  Click here for additional data file

Genes (10): MUTYH, MT-CO2, PNPT1, GADD45G, ITGB4, CLU, PF4, KIR3DL1, PGM1, ITGA2
Column: Table_1.xlsx-S2_Gene_sets-Unnamed_66
Caption: m6A-related hypoxia signature could be used to screen immunotherapy-sensitive patients. Details are provided in **Supplementary Table S1**  Click here for additional data file

Genes (10): PIK3R5, ICAM3, KIR3DL2, CR1, PGM2, NEIL1, COX4I2, GSK3B, JAK2, HELZ2
Column: Table_1.xlsx-S2_Gene_sets-Unnamed_67
Caption: m6A-related hypoxia signature could be used to screen immunotherapy-sensitive patients. Details are provided in **Supplementary Table S1**  Click here for additional data file

Genes (10): CR2, HDAC1, PKLR, KIR3DL3, KLKB1, COX4I1, METRNL, PIM1, NEIL2, PROCR
Column: Table_1.xlsx-S2_Gene_sets-Unnamed_68
Caption: m6A-related hypoxia signature could be used to screen immunotherapy-sensitive patients. Details are provided in **Supplementary Table S1**  Click here for additional data file

Genes (10): LBP, PLA2G2A, NEIL3, CRTAM, PKM, PSMA3, HDAC2, COX5A, TNFRSF1A, KLRC1
Column: Table_1.xlsx-S2_Gene_sets-Unnamed_69
Caption: m6A-related hypoxia signature could be used to screen immunotherapy-sensitive patients. Details are provided in **Supplementary Table S1**  Click here for additional data file

Genes (10): CSK, PSMB8, IRF1, NHEJ1, KLRC2, COX5B, PTPN1, LPL, SLC2A2, MAD1L1
Column: Table_1.xlsx-S2_Gene_sets-Unnamed_70
Caption: m6A-related hypoxia signature could be used to screen immunotherapy-sensitive patients. Details are provided in **Supplementary Table S1**  Click here for additional data file

Genes (10): TPI1, MAD2L1, CTLA4, PTPN11, KLRC3, COX6A1, PSMB9, NTHL1, HTR2B, LTA
Column: Table_1.xlsx-S2_Gene_sets-Unnamed_71
Caption: m6A-related hypoxia signature could be used to screen immunotherapy-sensitive patients. Details are provided in **Supplementary Table S1**  Click here for additional data file

Genes (9): COX6A2, MAPK13, KLRC4, PTPN2, CTSC, MAD2L2, PSME1, NUDT1, CALD1
Column: Table_1.xlsx-S2_Gene_sets-Unnamed_72
Caption: m6A-related hypoxia signature could be used to screen immunotherapy-sensitive patients. Details are provided in **Supplementary Table S1**  Click here for additional data file

Genes (9): COX6B1, NLRP12, KLRD1, OGG1, MCM2, CTSH, MOCOS, REG1A, PSME2
Column: Table_1.xlsx-S2_Gene_sets-Unnamed_73
Caption: m6A-related hypoxia signature could be used to screen immunotherapy-sensitive patients. Details are provided in **Supplementary Table S1**  Click here for additional data file

Genes (9): TRAF3IP2, RIPK2, SOCS1, NOD2, MCM3, CTSL, COX6B2, LGMN, PALB2
Column: Table_1.xlsx-S2_Gene_sets-Unnamed_74
Caption: m6A-related hypoxia signature could be used to screen immunotherapy-sensitive patients. Details are provided in **Supplementary Table S1**  Click here for additional data file

Genes (8): RNF31, COX6C, NPY5R, MCM4, SOCS3, CTSS, PARP1, TLR8
Column: Table_1.xlsx-S2_Gene_sets-Unnamed_75
Caption: m6A-related hypoxia signature could be used to screen immunotherapy-sensitive patients. Details are provided in **Supplementary Table S1**  Click here for additional data file

Genes (9): COX7A1, PARP2, RSAD2, STAM2, LTA, OSM, TRAF1, CXCL13, MCM5
Column: Table_1.xlsx-S2_Gene_sets-Unnamed_76
Caption: m6A-related hypoxia signature could be used to screen immunotherapy-sensitive patients. Details are provided in **Supplementary Table S1**  Click here for additional data file

Genes (9): RTP4, COX7A2, STAT1, DBNL, NFYA, DUSP14, OSMR, PARP3, MCM6
Column: Table_1.xlsx-S2_Gene_sets-Unnamed_77
Caption: m6A-related hypoxia signature could be used to screen immunotherapy-sensitive patients. Details are provided in **Supplementary Table S1**  Click here for additional data file

Genes (8): PCNA, SAMD9, MCM7, PDE2A, DCLRE1C, COX7A2L, NFYB, STAT2
Column: Table_1.xlsx-S2_Gene_sets-Unnamed_78
Caption: m6A-related hypoxia signature could be used to screen immunotherapy-sensitive patients. Details are provided in **Supplementary Table S1**  Click here for additional data file

Genes (8): STAT3, SAMD9L, DENND1B, PER1, NFYC, MDM2, PIK3CG, COX7B
Column: Table_1.xlsx-S2_Gene_sets-Unnamed_79
Caption: m6A-related hypoxia signature could be used to screen immunotherapy-sensitive patients. Details are provided in **Supplementary Table S1**  Click here for additional data file

Genes (8): PLA2G2A, PDIA3, SELL, PMS1, COX7B2, DLG1, TGFB1, MYC
Column: Table_1.xlsx-S2_Gene_sets-Unnamed_80
Caption: m6A-related hypoxia signature could be used to screen immunotherapy-sensitive patients. Details are provided in **Supplementary Table S1**  Click here for additional data file

Genes (8): COX7C, PSME1, ORC1, SLC25A28, EBI3, PLA2G4A, TLR2, PMS2
Column: Table_1.xlsx-S2_Gene_sets-Unnamed_81
Caption: m6A-related hypoxia signature could be used to screen immunotherapy-sensitive patients. Details are provided in **Supplementary Table S1**  Click here for additional data file

Genes (8): PNKP, COX8C, SP110, PSME2, PLA2G7, ORC2, TNF, CRACR2A
Column: Table_1.xlsx-S2_Gene_sets-Unnamed_82
Caption: m6A-related hypoxia signature could be used to screen immunotherapy-sensitive patients. Details are provided in **Supplementary Table S1**  Click here for additional data file

Genes (8): EIF2AK4, PSME3, POLB, STAT2, TNFRSF12A, ORC3, COX8A, PTGER3
Column: Table_1.xlsx-S2_Gene_sets-Unnamed_83
Caption: m6A-related hypoxia signature could be used to screen immunotherapy-sensitive patients. Details are provided in **Supplementary Table S1**  Click here for additional data file

Genes (8): TNFRSF1A, EMP2, POLD1, TAP1, RFX5, PTGER4, COX11, ORC4
Column: Table_1.xlsx-S2_Gene_sets-Unnamed_84
Caption: m6A-related hypoxia signature could be used to screen immunotherapy-sensitive patients. Details are provided in **Supplementary Table S1**  Click here for additional data file

Genes (8): TDRD7, ADGRE1, PTGS2, COX15, ORC5, TNFRSF1B, RFXANK, POLE
Column: Table_1.xlsx-S2_Gene_sets-Unnamed_85
Caption: m6A-related hypoxia signature could be used to screen immunotherapy-sensitive patients. Details are provided in **Supplementary Table S1**  Click here for additional data file

Genes (8): RPS19, ORC6, TMEM140, COX17, EOMES, RFXAP, TNFRSF21, POLG
Column: Table_1.xlsx-S2_Gene_sets-Unnamed_86
Caption: m6A-related hypoxia signature could be used to screen immunotherapy-sensitive patients. Details are provided in **Supplementary Table S1**  Click here for additional data file

Genes (8): S100A12, ATP5F1A, POLH, TYK2, PCNA, TAP1, ERAP1, TRAFD1
Column: Table_1.xlsx-S2_Gene_sets-Unnamed_87
Caption: m6A-related hypoxia signature could be used to screen immunotherapy-sensitive patients. Details are provided in **Supplementary Table S1**  Click here for additional data file

Genes (7): S100A8, TRIM14, PKMYT1, TAP2, ATP5F1B, ERAP2, POLL
Column: Table_1.xlsx-S2_Gene_sets-Unnamed_88
Caption: m6A-related hypoxia signature could be used to screen immunotherapy-sensitive patients. Details are provided in **Supplementary Table S1**  Click here for additional data file

Genes (7): PLK1, POLM, TRIM21, ERCC1, ATP5F1C, TAPBP, S100A9
Column: Table_1.xlsx-S2_Gene_sets-Unnamed_89
Caption: m6A-related hypoxia signature could be used to screen immunotherapy-sensitive patients. Details are provided in **Supplementary Table S1**  Click here for additional data file

Genes (6): POLQ, ATP5F1D, TRIM25, SERPINE1, EXO1, PRKDC
Column: Table_1.xlsx-S2_Gene_sets-Unnamed_90
Caption: m6A-related hypoxia signature could be used to screen immunotherapy-sensitive patients. Details are provided in **Supplementary Table S1**  Click here for additional data file

Genes (6): TRIM26, ATP5F1E, EXOSC3, SNX4, PTTG1, PRKDC
Column: Table_1.xlsx-S2_Gene_sets-Unnamed_91
Caption: m6A-related hypoxia signature could be used to screen immunotherapy-sensitive patients. Details are provided in **Supplementary Table S1**  Click here for additional data file

Genes (6): PTTG2, RAD1, STAT5B, EXOSC6, TRIM5, ATP5PO
Column: Table_1.xlsx-S2_Gene_sets-Unnamed_92
Caption: m6A-related hypoxia signature could be used to screen immunotherapy-sensitive patients. Details are provided in **Supplementary Table S1**  Click here for additional data file

Genes (6): TAC1, RAD21, RAD17, FAS, TXNIP, MT-ATP6
Column: Table_1.xlsx-S2_Gene_sets-Unnamed_93
Caption: m6A-related hypoxia signature could be used to screen immunotherapy-sensitive patients. Details are provided in **Supplementary Table S1**  Click here for additional data file

Genes (6): RB1, RAD18, UBA7, TLR10, FCAMR, ATP5PB
Column: Table_1.xlsx-S2_Gene_sets-Unnamed_94
Caption: m6A-related hypoxia signature could be used to screen immunotherapy-sensitive patients. Details are provided in **Supplementary Table S1**  Click here for additional data file

Genes (6): FCER1G, UBE2L6, TLR2, RBL1, RAD23A, ATP5MC1
Column: Table_1.xlsx-S2_Gene_sets-Unnamed_95
Caption: m6A-related hypoxia signature could be used to screen immunotherapy-sensitive patients. Details are provided in **Supplementary Table S1**  Click here for additional data file

Genes (5): ATP5MC2, TLR3, RAD23B, RBL2, USP18
Column: Table_1.xlsx-S2_Gene_sets-Unnamed_96
Caption: m6A-related hypoxia signature could be used to screen immunotherapy-sensitive patients. Details are provided in **Supplementary Table S1**  Click here for additional data file

Genes (5): ATP5MC3, RBX1, TLR4, WARS1, RAD51C
Column: Table_1.xlsx-S2_Gene_sets-Unnamed_97
Caption: m6A-related hypoxia signature could be used to screen immunotherapy-sensitive patients. Details are provided in **Supplementary Table S1**  Click here for additional data file

Genes (5): SFN, ATP5PD, RAD9A, TLR7, FCRL4
Column: Table_1.xlsx-S2_Gene_sets-Unnamed_98
Caption: m6A-related hypoxia signature could be used to screen immunotherapy-sensitive patients. Details are provided in **Supplementary Table S1**  Click here for additional data file

Genes (5): SKP1, TLR9, FGA, ATP5ME, RECQL4
Column: Table_1.xlsx-S2_Gene_sets-Unnamed_99
Caption: m6A-related hypoxia signature could be used to screen immunotherapy-sensitive patients. Details are provided in **Supplementary Table S1**  Click here for additional data file

Genes (5): SKP2, TNF, ATP5MF, FGB, RECQL5
Column: Table_1.xlsx-S2_Gene_sets-Unnamed_100
Caption: m6A-related hypoxia signature could be used to screen immunotherapy-sensitive patients. Details are provided in **Supplementary Table S1**  Click here for additional data file

Genes (5): RIF1, FOXP3, ATP5MG, TNFRSF11A, SMAD2
Column: Table_1.xlsx-S2_Gene_sets-Unnamed_101
Caption: m6A-related hypoxia signature could be used to screen immunotherapy-sensitive patients. Details are provided in **Supplementary Table S1**  Click here for additional data file

Genes (5): RNF168, TNFRSF1A, SMAD3, FYN, ATP5PF
Column: Table_1.xlsx-S2_Gene_sets-Unnamed_102
Caption: m6A-related hypoxia signature could be used to screen immunotherapy-sensitive patients. Details are provided in **Supplementary Table S1**  Click here for additional data file

Genes (5): TNFSF11, SMAD4, MT-ATP8, RNF4, GAPT
Column: Table_1.xlsx-S2_Gene_sets-Unnamed_103
Caption: m6A-related hypoxia signature could be used to screen immunotherapy-sensitive patients. Details are provided in **Supplementary Table S1**  Click here for additional data file

Genes (5): GATA3, ATP6V1A, SMC1A, RNF8, TNFSF18
Column: Table_1.xlsx-S2_Gene_sets-Unnamed_104
Caption: m6A-related hypoxia signature could be used to screen immunotherapy-sensitive patients. Details are provided in **Supplementary Table S1**  Click here for additional data file

Genes (5): GCNT3, RPA1, SMC1B, TNFSF4, ATP6V1B1
Column: Table_1.xlsx-S2_Gene_sets-Unnamed_105
Caption: m6A-related hypoxia signature could be used to screen immunotherapy-sensitive patients. Details are provided in **Supplementary Table S1**  Click here for additional data file

Genes (5): ATP6V1B2, TNIP1, SMC3, RPA2, GNL1
Column: Table_1.xlsx-S2_Gene_sets-Unnamed_106
Caption: m6A-related hypoxia signature could be used to screen immunotherapy-sensitive patients. Details are provided in **Supplementary Table S1**  Click here for additional data file

Genes (5): STAG1, GPR183, ATP6V1C2, TRPV4, RPA3
Column: Table_1.xlsx-S2_Gene_sets-Unnamed_107
Caption: m6A-related hypoxia signature could be used to screen immunotherapy-sensitive patients. Details are provided in **Supplementary Table S1**  Click here for additional data file

Genes (5): ATP6V1C1, VAMP7, STAG2, HAVCR2, RPA4
Column: Table_1.xlsx-S2_Gene_sets-Unnamed_108
Caption: m6A-related hypoxia signature could be used to screen immunotherapy-sensitive patients. Details are provided in **Supplementary Table S1**  Click here for additional data file

Genes (5): RRM2B, TFDP1, VAMP8, ATP6V1D, HLA-DQB1
Column: Table_1.xlsx-S2_Gene_sets-Unnamed_109
Caption: m6A-related hypoxia signature could be used to screen immunotherapy-sensitive patients. Details are provided in **Supplementary Table S1**  Click here for additional data file

Genes (5): HLA-DRB1, ATP6V1E2, TFDP2, SETMAR, WNT5A
Column: Table_1.xlsx-S2_Gene_sets-Unnamed_110
Caption: m6A-related hypoxia signature could be used to screen immunotherapy-sensitive patients. Details are provided in **Supplementary Table S1**  Click here for additional data file

Genes (5): TGFB1, SHPRH, ATP6V1E1, XCL1, HLA-DRB3
Column: Table_1.xlsx-S2_Gene_sets-Unnamed_111
Caption: m6A-related hypoxia signature could be used to screen immunotherapy-sensitive patients. Details are provided in **Supplementary Table S1**  Click here for additional data file

Genes (5): TGFB2, HLA-DRB4, SMUG1, ATP6V1F, XCL2
Column: Table_1.xlsx-S2_Gene_sets-Unnamed_112
Caption: m6A-related hypoxia signature could be used to screen immunotherapy-sensitive patients. Details are provided in **Supplementary Table S1**  Click here for additional data file

Genes (5): TGFB3, ZP3, ATP6V1G1, HLA-DRB5, TDP1
Column: Table_1.xlsx-S2_Gene_sets-Unnamed_113
Caption: m6A-related hypoxia signature could be used to screen immunotherapy-sensitive patients. Details are provided in **Supplementary Table S1**  Click here for additional data file

Genes (332): LARP6, PGM5, PRKD1, KCNMB1, TSPAN18, INMT, NIBAN1, GEM, GPRASP2, CAP2, ACTC1, FILIP1, PLSCR4, C7, BOC, RNF150, LRRC17, SDC2, AOC3, NREP, SPEG, POPDC1, MYH10, RAD51AP1, RGS4, SSPN, C1QTNF7, PDGFC, SYDE1, CHST15, HOPX, CLIC4, CAV2, AEBP1, ATP2B4, ACTN1, MGP, LGALS1, TGFBI, RBMS1, TAC1, ARMCX1, TMEM204, CBX7, CHRDL2, ADGRA2, MID2, NEXN, NPTX1, RAB23, SPOCK1, HSPA2, CSPG4, C1QTNF5, ENG, FBLN1, THBS2, IGFBP4, RBMS3, TCEAL7, DENND5A, SFRP4, PDK4, PEG3, BARX1, FILIP1L, NAP1L3, FZD4, EML1, KCNMA1, LRCH2, CDT1, CBX6, PHLDB2, SLC24A3, CX3CR1, LAYN, PRNP, TMEM47, SELENOM, SPON1, STOM, APOD, LMO3, PCDH9, LRRC32, MYH11, EFEMP2, PEA15, DACT1, CCN2, SCHIP1, PLAC9, NR2F1, COL8A1, RGMA, SOBP, MMP23B, CCN3, TSHZ3, HMCN1, ZSCAN18, CAVIN1, SCN4B, LAMA4, KANK2, DAB2, ADGRL2, RAB31, CLDN11, PLPPR4, FEZ1, E2F2, CACNA1C, MYADM, TUBB6, ANTXR1, PRICKLE2, SLIT2, MEIS1, MPDZ, VLDLR, NNMT, CPE, PLP1, KATNAL1, CASQ2, ADAMTS8, TCEAL3, FXYD6, EFHD1, ISM1, PKD2, TSPYL5, C11orf96, CRISPLD1, GASK1B, SYNM, FBXO32, NBEA, AXL, ISLR, C1QTNF3, RBM24, SMPX, POC1A, PRICKLE1, CLIP4, DIXDC1, HOXA4, MICU3, SVIL, ALDH1A3, NDN, LIMS2, TNS1, MXRA7, VCAN, COX7A1, RERG, PALLD, HACD1, HOXA5, S1PR3, NR2F2, DDR2, VIP, ZBTB20, GADD45B, SMARCD3, CAND2, LBH, FSTL1, ITGA1, ECM2, TUSC3, RECK, CAVIN3, DPYSL3, CRYAB, FLNC, CNTNAP1, ANGPTL1, TYRP1, FLNA, GSN, SLITRK5, ITGA7, PDLIM3, DEPP1, NRP1, TPM2, NRXN2, MYOT, OMD, MEOX2, TGFB1I1, ACTG2, SCRG1, CCDC9B, TNC, LHFPL6, ZFPM2, BICC1, JAZF1, PRUNE2, PRSS23, MN1, CSRP1, EDNRA, EFEMP1, COL4A2, HEG1, SYNC, TRPC1, FBLN5, MYL9, RNF217, PDZRN3, HSPB8, RTL8C, MAP3K20, RDX, AKAP12, ITGBL1, SMTN, PDE1A, DACT3, HTRA1, CPXM2, TAGLN, PTPRM, FRZB, TGFB3, FERMT2, DAAM2, ARMCX2, CAV1, IGFBP7, TACC1, RHOB, CDO1, CLIP3, OGN, SPARC, TIMP2, REEP1, ZNF471, SPARCL1, FBXL22, ELN, FHL1, SVEP1, DES, DNAJB5, HDGFL3, PBK, MFGE8, TACR2, CYP1B1, MSRB3, TCEAL2, FHOD3, ASF1B, RBPMS2, CNN1, PBX3, MFAP4, GJA1, LMOD1, GLRB, ZCCHC24, LPP, SORBS1, CALD1, CYBRD1, HSPA12A, BEX4, AHNAK2, MMP12, CAVIN2, SGCA, MAMDC2, HSPB7, EPHA3, RILPL1, PPP1R3C, MOXD1, BCHE, HSPB6, MAD2L1, PLN, BNC2, RBPMS, NRP2, AGTR1, PPP1R14A, CDC42EP3, SYT11, SGCE, JAM3, THBS4, ASB5, AP1S2, SGCD, NEGR1, PODN, ECRG4, THBS1, PIP4P2, CCNA2, GREM1, LAMC1, IL1R1, CPED1, GUCY1B1, TPM1, BGN, MAP1B, CDC25A, TIMP3, STON1, CCNF, MYLK, DKK3, ACTA2, EHD2, NRXN3, TSPAN2, SMOC2, LEPR, NACAD
Column: Table_1.xlsx-S5_uniCox-Table-S5_bootstrap-based_Univariate_analysis_p_0_01
Caption: m6A-related hypoxia signature could be used to screen immunotherapy-sensitive patients. Details are provided in **Supplementary Table S1**  Click here for additional data file

Genes (267): LMOD1, RERG, C1QTNF5, TSHZ2, NDN, PTPRM, BCHE, TCEAL7, RAB23, ACTA2, RBPMS2, PRKD1, IGFBP7, CYBRD1, INMT, AKAP12, DSEL, SPARCL1, RSPO3, HSPB7, CLIC4, CMTM3, COL6A3, MXRA7, TCEAL2, CPED1, PDGFC, SLITRK5, AEBP1, MFAP4, SCHIP1, EPHA3, SFRP1, PDGFRL, C1QTNF3, MYADM, TPM1, PHLDB2, STON1, CSRP1, THBS2, THBS4, TGFB1I1, LMO3, GREM1, LPP, RGMA, MGP, GLRB, MOXD1, BGN, CLDN11, AHNAK2, NR2F1, BOC, SCRG1, PRICKLE2, DDR2, SRPX, GPRASP2, CPXM2, RAB31, LHFPL6, FHL1, DKK3, HSPA12A, TCEAL3, SFRP4, SVIL, FEZ1, PRUNE2, FILIP1L, JAM3, PEA15, HOXA4, MXRA8, TPM2, CRISPLD1, CDO1, EML1, S1PR3, SPOCK1, C1QTNF7, ARMCX2, PTN, TWSG1, VCAN, CAV2, RNF217, SMOC2, PPP1R14A, FSTL1, VIP, LRCH2, TMEM47, EDNRA, TAGLN, RBMS3, CALD1, GJA1, FBLN5, BARX1, ACTG2, NBEA, HOXA5, ELN, RTL8C, PODN, LRRC32, CYP1B1, CCN1, PLAC9, COL8A1, DES, RBM24, HSPB8, ANGPTL2, BICC1, ECRG4, NAV3, PKD2, ALDH1A3, SVEP1, TNC, SGCE, ZCCHC24, BEND6, MICU3, NACAD, MN1, DPYSL3, SLC24A3, SGCD, CBX6, GADD45B, POPDC1, ITGA1, EFEMP1, DNAJB5, LGALS1, CAVIN3, LDOC1, LAMA2, EFHD1, NEGR1, CAVIN1, ADGRL2, MMP23B, TIMP3, HSPB6, SMPX, SMTN, PLSCR4, TAC1, GSN, TIMP2, PDLIM3, ZNF471, OMD, MAP1B, CRYAB, NNMT, FBLN1, CAP2, DENND5A, C7, ZEB1, GUCY1B1, BEX3, MAP1A, NREP, GABARAPL1, SPARC, LARP6, LRRC17, CCN3, SMARCD3, PBX3, APOD, ASB5, MEOX2, SYNM, CHRDL2, HACD1, SYNC, TACC1, LAMC1, TGFB3, CLIP4, MYLK, BEX4, TNS1, ISLR, NRXN3, CDC42EP3, ECM2, WASF3, SLIT2, GHR, SPON1, PPP1R3C, JAZF1, MYH10, MYH11, ZSCAN18, TUBB6, THBS1, FRMD6, TGFBI, RILPL1, HOPX, DACT3, SELENOM, DEPP1, AGTR1, NRXN2, REEP1, GASK1B, PDE1A, CASQ2, CACNA1C, ST6GALNAC6, LBH, ACTN1, ISM1, MPDZ, EFEMP2, UBE2E2, CAVIN2, ANTXR1, GEM, PRICKLE1, ITGA7, FERMT2, LIMS2, DAAM2, DIO2, HTRA1, SSPN, KCNMB1, FHOD3, RBMS1, KANK2, FLNC, ACTC1, MYL9, TRPC1, HMCN1, PGM5, PLPPR4, KATNAL1, HDGFL3, IGFBP4, DACT1, MFGE8, PALLD, CLIP3, RNF150, PLN, LAYN, SFRP2, CAV1, COX7A1, RASL12, LEPR, C11orf96, CSPG4
Column: Table_1.xlsx-S6_lasso-Table-S6_LASSO_cox_regression_Bootstrap_based_sampling_method
Caption: m6A-related hypoxia signature could be used to screen immunotherapy-sensitive patients. Details are provided in **Supplementary Table S1**  Click here for additional data file

Paper: PMC9253390 (part 2 of 2)
